Source: Rummagene, which extracts columns of genes from supplementary tables. Genes are given as human symbols even where the study used another organism, and not in the table's order.

Genes (13): CCL5, CD74, EEF1A1, GAPDH, GZMB, HBA1, MS4A1, PPBP, RPL13A, RPL19, RPLP1, RPS18, TYROBP
Column: main.pdf-0-Stress

Genes (7): CEBPB, FOXC1, GATA2, RELA, SREBF2, TFAP2A, YY1
Column: main.pdf-2-TFs; main.nxml--TFs
Caption: KGs (Fig. 6(B)). Key miRNAs and TFs with their degree scores are listed in **Table 3**  Targeted transcription factors (TFs) and miRNAs from regulatory interaction network (Gene-TFs and Gene-miRNAs)DegreeFOXC1YY1CEBPBTFAP2ASREBF2RELAGATA2

Genes (15): ACTB, CCL5, CD74, EEF1A1, GAPDH, GZMB, HBA1, HBA2, HBB, LTB, MS4A1, RPLP1, RPS18, RPS3, TYROBP
Column: main.nxml--Betweenness

Genes (15): ACTB, CCL5, CD74, EEF1A1, GAPDH, GZMB, HBA1, LTB, MS4A1, PPBP, RPL13A, RPL19, RPLP1, RPS18, TYROBP
Column: main.nxml--Key_Genes

Paper: PMC9676382
